Paper: PMC9012227
Gene lists read by software from the paper's tables and supplementary files (Rummagene). Names were converted to human gene symbols, whatever the organism studied; row order is not kept.

Column: Table_3.xlsx-Sheet1-Unnamed_1
Caption: Click here for additional data file
Genes (95): ADRB1 AKT3 ANKRD13B CCDC137 CCNA2 CCNE1 CCT6A CDC14A CDC7 CEP55 CLK2 COL1A1 COL4A5 COL5A2 COL7A1 CPS1 CRACD CYBRD1 DBF4 DEPDC1 DIO2 DST E2F2 E2F7 EFNA4 EGLN3 ESCO2 FIBIN FZD4 GPI GPR37 GPT2 H1-0 HEG1 HMGCS1 HOXA5 HOXB3 ID4 IL22RA1 KDM5B KIF26A LMNB2 LOXL2 LRCH1 LRCH2 MAP2K6 MLLT11 MRPL24 MYBL1 MYBL2 NDST1 NETO2 NHSL1 NOVA1 NPTX1 OTUB2 PARD6B PDIA4 PDK1 PEAK1 PI15 PITX2 PLEKHG2 PLK4 PRKAA2 PTGFRN PTHLH PUS7 RACGAP1 RALGPS2 RAPGEF4 RCC1 RFLNB RNF122 SASH1 SEMA6A SIX4 SKP2 SLC16A1 SLC16A14 SLFN13 SMOC1 SOX12 SOX4 SPOCK1 TCF4 TIMCC TMEM182 TRAF4 TSPAN18 TTLL7 TTYH3 TUBB2A UBE2C ZFYVE9
